Paper: PMC6668832
Gene lists read by software from the paper's tables and supplementary files (Rummagene). Names were converted to human gene symbols, whatever the organism studied; row order is not kept.

Column: pbio.3000367.s015.xlsx-Sheet1-Unnamed_1
Caption: in triplicate, and each value was normalized to β-Actin. Primer sequences are listed in **S4 Table**  Primers used in qRT-PCR.qRT-PCR, quantitative real-time polymerase chain reaction.(XLSX)  Click here for additional data file
Genes (6): CCN1 CCN2 KRT1 KRT10 KRT4 PTPN14
